Source: Rummagene, which extracts columns of genes from supplementary tables. Genes are given as human symbols even where the study used another organism, and not in the table's order.

Genes (9): ADCY1, ADCY2, ADCY3, ADCY4, ADCY5, ADCY6, ADCY7, ADCY8, ADCY9
Column: 12882_2017_Article_712.nxml--Unnamed_0; 12882_2017_Article_712.nxml--AC_isoform
Caption: AC mRNA expression, DCT were microdissected from mice and AC mRNA abundance determined (Table **3**)  Levels of adenylyl cyclase isoform mRNA in acutely isolated distal convoluted tubulesAC1AC2AC3AC4AC5AC6AC7AC8AC9

Paper: PMC5590165
